Paper: PMC5021143
Gene lists read by software from the paper's tables and supplementary files (Rummagene). Names were converted to human gene symbols, whatever the organism studied; row order is not kept.

Column: WRR-24-602.nxml--Gene_ID_Ensembl
Caption: human‐specific genes that are expressed in blood‐derived cells, most often leukocytes and lymphocytes (Table **1**)  Human‐specific genes and inflammatory cellsENSG00000166664ENSG00000274611ENSG00000187951ENSG00000275385ENSG00000274736ENSG00000146938ENSG00000111536ENSG00000182393ENSG00000187151ENSG00000240247 ENSG00000239839 ENSG00000164821 ENSG00000164816 ENSG00000164822ENSG00000177257 ENSG00000176782 ENSG00000177023 ENSG00000177684 ENSG00000186458ENSG00000183426 ENSG00000254206ENSG00000198930 ENSG00000268902ENSG00000198547ENSG00000227234 ENSG00000196406 ENSG00000203926 ENSG00000198573 ENSG00000198021 ENSG00000189252 ENSG00000268988ENSG00000204363 ENSG00000203923ENSG00000182583 ENSG00000177504 ENSG00000169059 ENSG00000205642ENSG00000129864ENSG00000268221 ENTREZ: 100534624ENSG00000180663 (mouse, no rat)ENSG00000137868ENSG00000162825ENSG00000268940 ENSG00000271449 ENSG00000269096 ENSG00000271449
Genes (12): ANGPTL5 C20orf203 CCL18 CCL23 CHRFAM7A IFNL1 IL26 NBPF20 NLGN4X STRA6 TBC1D3 VCY
